Paper: PMC9325670
Gene lists read by software from the paper's tables and supplementary files (Rummagene). Names were converted to human gene symbols, whatever the organism studied; row order is not kept.

Column: 43018_2022_393_MOESM3_ESM.xlsx-MainFigure_1-Unnamed_12
Genes (13): ALDH3A1, G6PD, GLUD1, GLUD2, IDH1, IDH2, ME1, ME2, ME3, MTHFD1, MTHFD2, NNT, PGD

Column: 43018_2022_393_MOESM13_ESM.xlsx-ExtDataFig_1-Unnamed_14
Genes (11): ALDH3A1, G6PD, GLUD1, GLUD2, IDH1, IDH2, ME1, ME2, ME3, NNT, PGD
